Paper: PMC13339115
Source: Rummagene, which extracts columns of genes from supplementary tables. Genes are given as human symbols even where the study used another organism, and not in the table's order.

Column: v1.xml-TABLE_1-Gene; v2.xml-TABLE_1-Gene
Genes (6): GBA1, LRRK2, PARK7, PINK1, PRKN, SNCA
